Gene lists read by software from the paper's tables and supplementary files (Rummagene). Names were converted to human gene symbols, whatever the organism studied; row order is not kept.

Genes (8): IL10, IL12B, PTGS2, CCL4, CLDN3, IL6, CXCL10, CCL2
Column: toxins-10-00114.nxml--Tissue
Caption: the Integrated DNA Technologies (IDT) Oligo Analyzer Tool. The primers sequences are indicated in **Table 6**  Primer sequences used in the quantitative PCR assaysIFN-γIL6IL10IL12BTNF-αPTGS2CLDN3CXCL10CCL4CCL2GAPDH

Genes (9): IL10, GAPDH, CLDN3, CCL4, CXCL10, CCL2, IL12B, IL6, PTGS2
Column: toxins-10-00114.nxml--Gene_Name

Paper: PMC5869402
